Paper: PMC6373433
Gene lists read by software from the paper's tables and supplementary files (Rummagene). Names were converted to human gene symbols, whatever the organism studied; row order is not kept.

Column: mmc2.xlsx-Overlap_of_DE_genes-total_mHdE_vs_aHdE
Caption: See also **Table S1**  Table S1. An Excel File Listing Specific Genes that Are Significantly Changed in All Comparison Groups, Related to Figure 4This Table is related to Figure 4 as we provide an Excel file listing specific genes that are significantly changed in all comparison groups in Figure 4
Genes (30): ACE2, AFP, ALDOB, ANPEP, ANXA1, C3, CCDC112, CCDC175, CETN3, CXCR5, CYP2C9, EEF1A2, FSTL1, IGF2, IGFBP1, JDP2, MDFI, MGAM2, MTERF4, MYT1, NEDD8-MDP1, NRP1, OMA1, PLCB1, PPFIBP1, PRSS2, RPS6KA2, SULT1A3, UBXN7, URGCP-MRPS24

Column: mmc2.xlsx-Overlap_of_DE_genes-total_mtHdE_vs_atHdE
Genes (38): A2M, ADM, ANKRD12, ANKRD37, AQP5, BACE1, BBOX1, BHLHE40, CDH12, CREB5, DIXDC1, DUSP6, EFNA1, EGR1, GSTM1, HDAC4, HILPDA, HIVEP1, IRF1, KATNAL2, KCNE3, KDM3A, KLF9, MB21D2, NFATC2, NFIL3, NR1D1, PELI2, PFKFB3, PIM3, PITX1, SERTAD2, SLC9B2, SLIT3, TAMALIN, UMAD1, ZNF512, ZNF692

Column: mmc2.xlsx-Overlap_of_DE_genes-total_aHdE_vs_atHdE
Genes (717): A4GNT, AADAC, ABHD2, ABTB2, ACE2, ACKR4, ACSL1, ACSL5, ACSS1, ACSS3, ACTR3B, ACVR2B, ADAM15, ADAMTS10, ADARB1, ADCK1, ADGRG7, ADH1C, ADRA2A, AGFG2, AGTR1, AHCYL2, AKR1B10, AKR1C3, ALDH1A3, ALDH1B1, ALDOB, ALPK3, AMDHD2, AMOTL1, ANGPTL3, ANKRD1, ANKRD12, ANKRD36B, ANO1, ANPEP, ANXA4, AP1S2, APBB1, APBB2, APOA2, APOA4, APOC3, APOL1, APOL6, AQP5, ARHGAP42, ARHGAP44, ARHGEF17, ARID3A, ARID3B, ARL5B, ARRB2, ASCL2, ATP13A1, ATP5F1D, AXL, B3GALT5, B4GALNT4, BAIAP2L2, BBLN, BCL11B, BCL2L14, BCL2L15, BCORL1, BCR, BICC1, BIK, BMP5, BNIP3, BNIP3L, BPIFB1, BTBD8, BTNL3, C14orf39, C17orf78, C1orf116, C21orf91, C3orf52, C9orf152, CA2, CACNA1D, CACNA1H, CADPS2, CAPG, CAPN6, CARD6, CASP1, CASP4, CASP7, CBX2, CCDC33, CCDC68, CCDC8, CCL2, CCL20, CCNE1, CCNJL, CD37, CD44, CD47, CD82, CDH17, CDH2, CDHR2, CDKL3, CDKN1C, CDKN2C, CEACAM5, CEACAM6, CECR2, CELSR1, CEMIP, CES2, CFAP221, CFAP74, CFAP96, CFI, CFTR, CHMP4C, CHRM3, CISD3, CKAP4, CKB, CLDN2, CLU, CLUH, CNGA1, CNTN4, COBLL1, COCH, COL16A1, COL2A1, COL4A6, COL5A1, COL6A1, COL6A2, COX5A, COXFA4L3, CPNE2, CPT1A, CRACDL, CRIM1, CRIP2, CROT, CSGALNACT1, CTNNA3, CTSA, CTSC, CTSD, CTSS, CXCL1, CXCL3, CXCL6, CXCL8, CXCR4, CXXC4, CYP2B6, CYP2C18, CYP2C19, CYP2C9, CYP4F12, CYP4F3, CYP4V2, CYTIP, DAPP1, DDAH2, DDX49, DDX60, DENND2D, DGKZ, DHX58, DIPK1B, DKK3, DLGAP1, DLGAP4, DMBT1, DPF3, DSC2, DSC3, DZIP1, DZIP1L, E2F5, EEF1A2, EEIG1, EFEMP2, EFNB2, EGFL7, EHD2, EHF, ELAPOR1, ELOVL7, EML1, ENO2, ENTPD3, ENTREP1, EPDR1, EPHB2, EPM2A, EPOR, ERICH5, ESPN, ESRRA, EVL, EXOSC4, F2R, F3, FABP2, FABP3, FABP5, FAS, FBLN1, FBLN2, FBP1, FER1L6, FERMT2, FGFBP1, FKBP10, FLCN, FLRT2, FMOD, FN1, FNBP1, FOXC1, FOXO1, FOXP2, FRMD4B, FRMD6, FSCN1, FSTL1, FUT2, FUT3, FUT4, FZD7, GABRB2, GALNT4, GAS6, GATA4, GATA5, GBA1, GCDH, GDNF, GFUS, GIPC2, GJA1, GJB2, GJC1, GLIS3, GMDS, GMPR, GNPDA1, GPD1, GPD1L, GPR160, GPR176, GPRC5B, GPS1, GPX2, GRHL3, GSDMB, GSTM4, GTF2A2, GUCY1A2, GULP1, GYPC, H2AC13, H2AC25, HABP2, HAS2, HAVCR1, HEATR5A, HECTD3, HERC6, HFM1, HHEX, HIC2, HID1, HIP1R, HLA-B, HOMER2, HPGD, HPN, HR, HSD17B2, ID4, IFI44, IFI6, IFIH1, IFIT3, IFRD1, IGF2, IGF2BP1, IGF2BP2, IGFBP4, IGFBP5, IHH, IL18, IL1RN, INO80E, INPP4B, INPP5F, IQCE, IRF8, IRS1, IRS2, ISX, ISYNA1, ITPR1, JAK2, JMJD7, KCNE3, KCNF1, KCNN4, KCNQ1, KDM6A, KIF13A, KIFC3, KIRREL3, KLF12, KLF4, KRT17, KRT6B, L1CAM, L3MBTL1, LACTB2, LAMA1, LAMA3, LAMP1, LCN2, LDB2, LEMD1, LGALS1, LGALS4, LGALS9, LGALS9B, LGALS9C, LGR5, LIN28B, LIPA, LIPG, LRIG1, LRP2BP, LRP4, LRP8, LSAMP, LY75-CD302, LYN, LYSMD2, LYZ, MAGED2, MAGED4, MAGED4B, MALL, MAML3, MAOB, MAP1LC3A, MAPK15, MARCKS, MBOAT2, MDFI, MDK, MEX3A, MFAP2, MFGE8, MFSD1, MGAM2, MGAT5, MID1, MIER3, MLF1, MLLT3, MMP1, MMP10, MMP19, MMP7, MPC1, MPDZ, MPP1, MRPS12, MRPS6, MS4A8, MSN, MT1G, MTG2, MTSS2, MUC1, MUC13, MUC17, MUC3A, MUC4, MVP, MXRA7, MYB, MYH14, MYRFL, N4BP2, NAV2, NBL1, NCOA7, NCR3LG1, NDRG1, NDUFB3, NECTIN3, NES, NFATC1, NFIA, NFIB, NGEF, NID1, NME4, NME7, NMI, NMU, NMUR2, NPC1L1, NQO1, NR3C2, NR4A2, NRCAM, NSF, NT5E, NTRK2, NUAK1, NUDT22, NXN, NYNRIN, OAS3, OAT, OBSCN, OBSL1, OLFM4, ONECUT2, ONECUT3, OSR2, OTC, OTUB2, OTUD1, OXCT1, P3H3, P4HA1, PACSIN3, PALM, PALM2AKAP2, PARM1, PARP9, PCDH19, PCLO, PDE3B, PDZD8, PELI2, PGAP2, PGC, PHACTR3, PI3, PIGR, PIGZ, PIK3AP1, PIP5K1B, PITX1, PLA2G2A, PLA2G4F, PLCB1, PLCB3, PLCL2, PLEKHF2, PLEKHG5, PLEKHH2, PLEKHS1, PLOD2, PLXND1, PMEPA1, PMM1, PNPO, POLR3K, POU2F1, PPIC, PPP1R14A, PPP1R1B, PRDM1, PRDM16, PRDM2, PRKCB, PRKD1, PRLR, PROM1, PRR3, PRR5L, PRRG4, PRRT2, PRSS12, PSMB10, PSMB8, PSMB9, PSME2, PTPRG, PTPRS, PTPRU, PXDN, PYCARD, PYGB, QKI, RAB20, RAB27A, RAB30, RAB37, RAB3B, RAB6B, RABEP2, RAMP1, RAP1GAP, RASA4, RASAL1, RASGRF2, RASL11B, RASSF5, RB1CC1, RBM45, RBP2, RBP4, RDX, REG4, REPS2, RERG, RGL1, RGL3, RGS10, RGS5, RIMS2, RIPK3, RLBP1, RNASE4, RND1, RND3, RNF144A, RNF144B, RNF152, RNF223, ROR1, RPS6KL1, RUBCNL, S100A14, S100A4, SALL2, SAMD9, SBK1, SCAMP5, SCIN, SCNN1A, SCPEP1, SDC1, SDC2, SEC11C, SELENBP1, SEMA3A, SEMA5A, SERPINA5, SERPINB9, SERPINE1, SERPINE2, SERPINH1, SETBP1, SFN, SFXN4, SGPP2, SH3BP4, SH3PXD2A, SHH, SHISA2, SHKBP1, SI, SIM2, SIPA1L2, SLC12A2, SLC20A1, SLC25A39, SLC26A3, SLC26A9, SLC28A3, SLC29A4, SLC2A1, SLC2A10, SLC2A3, SLC38A11, SLC39A10, SLC40A1, SLC46A3, SLC4A4, SLC5A1, SLC5A3, SLC6A20, SLC8B1, SLC9A2, SLC9A3, SLFN5, SMAD7, SMARCA1, SMIM14, SMIM24, SMO, SNX25, SORL1, SOX11, SOX2, SPARC, SPDEF, SPNS2, SPOCD1, SPRY2, SPRYD3, SPSB1, SPTLC2, SQSTM1, SRD5A3, SRM, SRPRB, ST3GAL4, ST6GALNAC3, STARD13, STC1, STEAP1, STEAP2, STEAP3, STK17B, STMN3, STON2, STXBP1, SYBU, SYCP2L, SYNE1, SYNJ1, SYNPR, SYT13, SYT7, SYTL5, TAP1, TCF4, TCN1, TCP10L, TDRP, TENM3, TENT5A, TES, TET1, TEX261, TFPI, TGFA, TGFBR3, TIAM2, TIMP3, TINAG, TLR4, TM4SF20, TMC5, TMEM139, TMEM154, TMEM171, TMEM37, TMEM47, TMEM51, TMEM63C, TMPRSS2, TMSB4X, TMT1A, TMTC4, TNFAIP2, TNFRSF14, TNFRSF25, TNFSF10, TNFSF13, TNS4, TP53I3, TPM2, TPMT, TPP1, TPST1, TRAK2, TRANK1, TRIM14, TRIM71, TRO, TRPM5, TTYH1, TUBD1, TYRO3, UBA7, UBD, UBE2E2, UBXN10, UGT1A1, UQCRQ, UTP14A, VAT1, VCAN, VDR, VEGFB, VIM, VNN1, VSIG1, WASF3, WDR54, WDR81, WNK4, WSB1, YPEL1, ZBTB10, ZBTB18, ZDHHC11B, ZFTA, ZMAT1, ZMYND8, ZNF165, ZNF253, ZNF423, ZNF525, ZNF713, ZNF91, ZNRF3

Column: mmc2.xlsx-Overlap_of_DE_genes-total_mHdE_vs_mtHdE
Genes (883): A2M, ABCC4, ABCF1, ABLIM2, ACSL1, ACSS1, ADAM15, ADCY6, ADH1C, ADRA2A, AFG3L2, AFP, AGAP4, AGTR1, AHCYL2, AK1, AKAP8, AKR1B10, AKR1C3, ALDH1A2, ALDH1A3, ALDH1B1, ALDOB, ALG1, ALG13, ALG14, ALPK3, AMN1, ANKRD36C, ANKRD45, ANO1, ANPEP, ANXA1, AOAH, AP1B1, AP1M2, AP2B1, AP2M1, APOA2, APOA4, APOL6, APP, ARF3, ARHGAP11A, ARHGAP24, ARHGEF2, ARHGEF38, ARID3A, ARL6IP4, ARL6IP6, ASNSD1, ASPH, ASS1, ATG3, ATP1B1, ATP2C2, ATP5F1B, ATP5F1C, ATP5F1D, ATP5IF1, ATP5MC1, ATP5MC3, ATP5MF, ATP5MG, ATP5MJ, ATP6V1E1, ATP6V1F, AURKAIP1, B2M, BAAT, BACE1, BACE2, BAIAP2L2, BANK1, BARX2, BBLN, BBOX1, BBS7, BCL2L12, BCL2L15, BCL7B, BET1L, BHLHE40, BHLHE41, BICC1, BID, BIN1, BLNK, BNIP1, BOP1, BRIP1, BRMS1, C1QBP, C1orf54, C6orf132, C6orf141, C9orf152, C9orf78, CA9, CABIN1, CACNA2D1, CADM2, CADPS2, CALM2, CARD6, CASD1, CASP1, CASP4, CASP7, CBR1, CCDC112, CCDC124, CCDC170, CCDC6, CCDC69, CCL2, CCL25, CCNJ, CCSER1, CCT8, CD2BP2, CD44, CD82, CDC25B, CDC42EP1, CDC42EP5, CDH12, CEACAM5, CEACAM6, CECR2, CENPB, CENPE, CEP41, CES2, CFAP221, CFAP44, CFAP74, CFB, CFTR, CHMP4C, CHN2, CHURC1, CINP, CISD1, CISD3, CIZ1, CKB, CKMT1A, CLCN7, CLDN18, CLDN2, CLIP4, CLTA, CLTB, CLU, CLUH, CMPK1, CNGA1, CNNM3, CNTN4, COL16A1, COL28A1, COL2A1, COMMD1, COMMD3-BMI1, COPE, COQ3, CORO1B, COTL1, COX4I1, COX5B, COX6B1, COX7B, CPE, CPT1A, CPVL, CREB3L1, CREB5, CREBBP, CREBZF, CRTAP, CRYGS, CSK, CSRNP1, CSRNP2, CTSE, CTSS, CXCL1, CYB5R2, CYBA, CYP1A1, CYP2C18, CYP2C19, CYP4F12, CYP4F3, CYSLTR1, CYSTM1, DCXR, DDIT3, DDRGK1, DDX27, DDX41, DDX60, DEPDC7, DHX37, DHX38, DLG3, DLGAP1, DLGAP4, DMBT1, DMTF1, DMXL2, DNAJC1, DNAJC22, DNM1, DOCK9, DPH5, DPP4, DRC2, DSTN, DTNA, DTX3L, DUS1L, DUSP6, DYRK4, DZIP1L, EBNA1BP2, ECI1, EDF1, EEIG1, EFHD2, EFNA1, EFNA5, EHF, EI24, EIF1AX, EIF2S1, EIF3K, EIF5A, ELAPOR1, ELF3, EMD, ENTREP1, EPHA7, EPHB2, EPN1, EPSTI1, ERCC1, EREG, ERICH1, EVL, EXOC3, F2R, F3, FAM149B1, FAM217A, FAM76A, FANCA, FASN, FBLN1, FBXO21, FBXW4, FECH, FERMT2, FHIP1A, FIBP, FIS1, FKBP2, FKRP, FLRT3, FMO5, FMOD, FN1, FN3K, FOXP2, FOXQ1, FPGS, FRG1, FRY, FSCN1, FSIP2, GALNT12, GALNT13, GALNT4, GATA4, GATA5, GBP1, GCLC, GFER, GFUS, GJA1, GJB2, GJC1, GMDS, GMPR, GOLGA5, GOLIM4, GPATCH11, GPD1, GPR160, GPRC5B, GPRIN3, GPT2, GPX1, GPX2, GRHL3, GSDMD, GSR, GSTM1, GSTM3, GSTM4, GTF2B, GTF3C6, GTPBP4, H2AC14, H2BC15, H4C16, HABP2, HAVCR1, HECTD3, HERC3, HERC4, HID1, HINT3, HIP1R, HIVEP3, HLA-B, HLA-DQB1, HMGA2, HMGN1, HMGN5, HNF1B, HNRNPA2B1, HNRNPDL, HOXB3, HOXB4, HOXB5, HOXB7, HOXB8, HOXB9, HR, HSD17B4, HSPA5, HSPE1, HYCC1, HYOU1, HYPK, IDH1, IFI44, IFI6, IFIH1, IFIT3, IFIT5, IFITM2, IFITM3, IGF2, IGF2BP1, IGFBP4, IGFBP5, IL15RA, IL18, IL1RN, IL32, INPP4B, INPP5A, IQCE, IQGAP2, IRAK1, IRF1, IRF8, ISX, ISY1, JAK2, KCNK1, KCNQ1, KDM1B, KDM6A, KIAA1143, KIF1C, KIZ, KLF9, KLK10, KLK7, KNTC1, KRT17, KRT8, KRT80, L3MBTL1, LAMB1, LANCL2, LASP1, LCN2, LDLRAP1, LETM1, LGALS9, LGALS9B, LGMN, LIN28B, LIPG, LRIG1, LRP8, LRRC59, LRRFIP1, LSM12, LSM14A, LSM5, LUC7L, LURAP1L, LYN, LYPLAL1, LYRM1, LYZ, MAGED2, MAGED4B, MALRD1, MAP2K3, MAPKAPK3, MAST4, MB21D2, MBD3, MBOAT2, MCUR1, MEAF6, MEIS2, MEST, MEX3A, MFAP3, MFGE8, MFHAS1, MGAM2, MGAT2, MLPH, MLX, MMP1, MMP7, MON2, MPDZ, MRGBP, MRPL1, MRPL12, MRPL20, MRPL4, MRPL40, MRPL9, MRPS11, MRPS18A, MRPS23, MRPS25, MRPS26, MRPS6, MS4A8, MSANTD2, MSN, MSRB1, MT-ATP6, MT-CO2, MT-CO3, MT1G, MTDH, MTHFD1, MTIF2, MTM1, MUC1, MUC17, MUC3A, MVP, MX1, MYBBP1A, MYBL2, MYH14, MYH9, MYO15B, MZT2B, NAA20, NAALAD2, NACA, NAPA, NAPEPLD, NARS1, NBL1, NCOA7, NDUFA13, NDUFB10, NDUFB3, NDUFB7, NDUFB9, NDUFS5, NDUFS7, NEDD4, NEDD8-MDP1, NELL1, NFATC2, NFIB, NFIL3, NFIX, NFKBIZ, NGEF, NHERF1, NHSL1, NIBAN2, NID1, NKIRAS2, NLRP2, NME1-NME2, NME2, NMI, NMU, NOB1, NOC2L, NOMO3, NOP10, NOTCH3, NPM1, NQO1, NR1D1, NSA2, NT5C3A, NT5E, NUBP1, OAT, OBSCN, OBSL1, OCLN, ODF2L, OLFM4, ONECUT2, OPRK1, OSGIN1, OTC, P4HA1, PABPC4, PAQR5, PARM1, PARP10, PARP14, PARP9, PCDH20, PCMTD1, PCNX4, PCSK5, PCYT2, PDAP1, PDCL3, PDE3B, PDGFRL, PDHB, PDHX, PDZD8, PES1, PET100, PFKFB2, PGAP6, PGC, PHB2, PHLPP1, PI3, PIGF, PIGR, PILRB, PIM3, PIR, PITX2, PKIA, PKP3, PLA2G3, PLAU, PLCG2, PLEKHB1, PLEKHG2, PLEKHS1, PLIN2, PLS3, PLXNA2, PMS1, PMVK, PNPLA2, POC1B-GALNT4, POLD2, POLR3K, PPARG, PPARGC1A, PPFIBP1, PPFIBP2, PPIG, PPP1R14B, PPP1R1B, PPP2R3B, PPP6R1, PRDX2, PRH1, PRKACB, PRKAG2, PRKAR2A, PROM1, PRPS2, PRR4, PRRG4, PRSS2, PSMB8, PSMB9, PSMC3, PSMC5, PSME1, PSME2, PTGES2, PTMA, PTPRS, PXDC1, PXDN, PYCARD, PYGB, QDPR, QKI, RAB11B, RAB11FIP4, RAB20, RAB27B, RAB37, RAB3B, RAB40B, RABGAP1L, RAMP1, RAPH1, RASSF3, RASSF5, RASSF8, RBM14, RBP2, RBPMS, RCAN3, RCC1, RDX, RELA, RELL1, REPIN1, REPS2, RETSAT, RFX5, RGL3, RGN, RGS5, RHOB, RHOBTB1, RIC8A, RNASE1, RNASEK, RNASET2, RNF125, RNF130, RNF144B, RNPS1, ROBO2, ROR1, RPL11, RPL12, RPL23A, RPL27, RPL36, RPL36A-HNRNPH2, RPL36AL, RPL37A, RPL38, RPL7, RPN1, RPS10-NUDT3, RPS11, RPS18, RPS27A, RPS6KA2, RPS6KB2, RRBP1, RRP12, RSPH1, S100A14, S100A16, S100A4, SACK1G, SAMD9, SAP30, SBDS, SBF2, SCAMP5, SDC1, SDF2L1, SDF4, SEC11C, SEC14L2, SEMA3A, SERBP1, SERF2, SERPINA5, SERPINB1, SERPINE2, SETD7, SFT2D1, SFTA2, SGPP2, SH3BP4, SH3KBP1, SH3PXD2A, SHB, SIN3B, SLC26A3, SLC2A3, SLC34A2, SLC38A11, SLC38A4, SLC39A10, SLC39A14, SLC40A1, SLC46A3, SLC4A4, SLC5A1, SLC5A3, SLC9A3, SLC9B2, SLC9D1, SLFN11, SLK, SLPI, SMAGP, SMARCA1, SMIM14, SMIM24, SNRPD2, SNRPG, SNX18, SNX4, SOX11, SP110, SPAG7, SPDEF, SPTAN1, SPTBN2, SPTLC2, SQSTM1, SRA1, SRRM1, SRSF1, SRSF5, SSR1, SSRP1, ST6GALNAC4, STAP2, STEAP1, STEAP3, STRN4, STX10, STXBP4, SULT1A2, SUMO3, SYAP1, SYBU, SYT13, SYTL5, TACSTD2, TAGLN2, TAP2, TAS2R10, TAS2R30, TAS2R4, TAX1BP1, TBC1D30, TBCA, TBCK, TCEAL1, TCEAL9, TCERG1, TCF19, TCIRG1, TDRP, TFIP11, TGFA, TGFBI, THG1L, THOP1, TIMM13, TIMM44, TIMP3, TIPARP, TK2, TKT, TLE3, TLR4, TM4SF20, TMA16, TMA7, TMC5, TMEM154, TMEM171, TMEM18, TMEM220, TMEM232, TMEM47, TMPRSS2, TMPRSS5, TMSB10, TMT1A, TMX4, TNFAIP2, TNFAIP3, TNFRSF11A, TNFRSF14, TNFSF10, TNFSF13, TNIP1, TOMM34, TPM3, TPMT, TRAF3IP2, TRIB2, TRIM16, TRIM24, TRIM25, TRIM36, TRIM71, TRMT6, TRO, TSPAN6, TSR3, TTC7A, TTR, TUBB2B, TUBB6, TUBGCP5, TUFM, TXN2, TXNDC12, TXNIP, TXNRD1, TYRO3, U2AF1L4, UBN1, UBTF, UGGT1, UHRF2, UQCC2, UQCRB, UQCRQ, URGCP-MRPS24, UROS, USP19, USP37, USP44, VCAN, VDAC1, VDR, VEPH1, VIL1, VPS37B, VPS72, WARS1, WASF3, WBP11, WDR27, WDR54, WHRN, XBP1, XRCC6, YBX1, YBX3, YIPF3, YJU2, ZBTB11, ZBTB46, ZBTB7B, ZFHX2, ZMYM1, ZNF141, ZNF320, ZNF334, ZNF43, ZNF44, ZNF493, ZNF512, ZNF598, ZNF606, ZNF678, ZNF692, ZNF84, ZPR1, ZSCAN30, ZWILCH

Column: mmc2.xlsx-Overlap_of_DE_genes-aHdE_vs_atHdE_mHdE_vs_aHdE
Genes (6): ACE2, CYP2C9, EEF1A2, FSTL1, MDFI, PLCB1

Column: mmc2.xlsx-Overlap_of_DE_genes-mHdE_vs_aHdE_mHdE_vs_mtHdE
Genes (8): AFP, ANXA1, CCDC112, NEDD8-MDP1, PPFIBP1, PRSS2, RPS6KA2, URGCP-MRPS24

Column: mmc2.xlsx-Overlap_of_DE_genes-aHdE_vs_atHdE_mtHdE_vs_atHdE
Genes (5): ANKRD12, AQP5, KCNE3, PELI2, PITX1

Column: mmc2.xlsx-Overlap_of_DE_genes-mHdE_vs_mtHdE_mtHdE_vs_atHdE
Genes (19): A2M, BACE1, BBOX1, BHLHE40, CDH12, CREB5, DUSP6, EFNA1, GSTM1, IRF1, KLF9, MB21D2, NFATC2, NFIL3, NR1D1, PIM3, SLC9B2, ZNF512, ZNF692

Column: mmc2.xlsx-Overlap_of_DE_genes-aHdE_vs_atHdE_mHdE_vs_mtHdE
Genes (247): ACSL1, ACSS1, ADAM15, ADH1C, ADRA2A, AGTR1, AHCYL2, AKR1B10, AKR1C3, ALDH1A3, ALDH1B1, ALPK3, ANO1, APOA2, APOA4, APOL6, ARID3A, ATP5F1D, BAIAP2L2, BBLN, BCL2L15, BICC1, C9orf152, CADPS2, CARD6, CASP1, CASP4, CASP7, CCL2, CD44, CD82, CEACAM5, CEACAM6, CECR2, CES2, CFAP221, CFAP74, CFTR, CHMP4C, CISD3, CKB, CLDN2, CLU, CLUH, CNGA1, CNTN4, COL16A1, COL2A1, CPT1A, CTSS, CXCL1, CYP2C18, CYP2C19, CYP4F12, CYP4F3, DDX60, DLGAP1, DLGAP4, DMBT1, DZIP1L, EEIG1, EHF, ELAPOR1, ENTREP1, EPHB2, EVL, F2R, F3, FBLN1, FERMT2, FMOD, FN1, FOXP2, FSCN1, GALNT4, GATA4, GATA5, GFUS, GJA1, GJB2, GJC1, GMDS, GMPR, GPD1, GPR160, GPRC5B, GPX2, GRHL3, GSTM4, HABP2, HAVCR1, HECTD3, HID1, HIP1R, HLA-B, HR, IFI44, IFI6, IFIH1, IFIT3, IGF2BP1, IGFBP4, IGFBP5, IL18, IL1RN, INPP4B, IQCE, IRF8, ISX, JAK2, KCNQ1, KDM6A, KRT17, L3MBTL1, LCN2, LGALS9, LGALS9B, LIN28B, LIPG, LRIG1, LRP8, LYN, LYZ, MAGED2, MAGED4B, MBOAT2, MEX3A, MFGE8, MMP1, MMP7, MPDZ, MRPS6, MS4A8, MSN, MT1G, MUC1, MUC17, MUC3A, MVP, MYH14, NBL1, NCOA7, NDUFB3, NFIB, NGEF, NID1, NMI, NMU, NQO1, NT5E, OAT, OBSCN, OBSL1, OLFM4, ONECUT2, OTC, P4HA1, PARM1, PARP9, PDE3B, PDZD8, PGC, PI3, PIGR, PLEKHS1, POLR3K, PPP1R1B, PROM1, PRRG4, PSMB8, PSMB9, PSME2, PTPRS, PXDN, PYCARD, PYGB, QKI, RAB20, RAB37, RAB3B, RAMP1, RASSF5, RBP2, RDX, REPS2, RGL3, RGS5, RNF144B, ROR1, S100A14, S100A4, SAMD9, SCAMP5, SDC1, SEC11C, SEMA3A, SERPINA5, SERPINE2, SGPP2, SH3BP4, SH3PXD2A, SLC26A3, SLC2A3, SLC38A11, SLC39A10, SLC40A1, SLC46A3, SLC4A4, SLC5A1, SLC5A3, SLC9A3, SMARCA1, SMIM14, SMIM24, SOX11, SPDEF, SPTLC2, SQSTM1, STEAP1, STEAP3, SYBU, SYT13, SYTL5, TDRP, TGFA, TIMP3, TLR4, TM4SF20, TMC5, TMEM154, TMEM171, TMEM47, TMPRSS2, TMT1A, TNFAIP2, TNFRSF14, TNFSF10, TNFSF13, TPMT, TRIM71, TRO, TYRO3, UQCRQ, VCAN, VDR, WASF3, WDR54

Column: mmc2.xlsx-Overlap_of_DE_genes-unique_mHdE_vs_aHdE
Genes (12): C3, CCDC175, CETN3, CXCR5, IGFBP1, JDP2, MTERF4, MYT1, NRP1, OMA1, SULT1A3, UBXN7

Column: mmc2.xlsx-Overlap_of_DE_genes-unique_mtHdE_vs_atHdE
Genes (14): ADM, ANKRD37, DIXDC1, EGR1, HDAC4, HILPDA, HIVEP1, KATNAL2, KDM3A, PFKFB3, SERTAD2, SLIT3, TAMALIN, UMAD1

Column: mmc2.xlsx-Overlap_of_DE_genes-unique_aHdE_vs_atHdE
Genes (455): A4GNT, AADAC, ABHD2, ABTB2, ACKR4, ACSL5, ACSS3, ACTR3B, ACVR2B, ADAMTS10, ADARB1, ADCK1, ADGRG7, AGFG2, AMDHD2, AMOTL1, ANGPTL3, ANKRD1, ANKRD36B, ANXA4, AP1S2, APBB1, APBB2, APOC3, APOL1, ARHGAP42, ARHGAP44, ARHGEF17, ARID3B, ARL5B, ARRB2, ASCL2, ATP13A1, AXL, B3GALT5, B4GALNT4, BCL11B, BCL2L14, BCORL1, BCR, BIK, BMP5, BNIP3, BNIP3L, BPIFB1, BTBD8, BTNL3, C14orf39, C17orf78, C1orf116, C21orf91, C3orf52, CA2, CACNA1D, CACNA1H, CAPG, CAPN6, CBX2, CCDC33, CCDC68, CCDC8, CCL20, CCNE1, CCNJL, CD37, CD47, CDH17, CDH2, CDHR2, CDKL3, CDKN1C, CDKN2C, CELSR1, CEMIP, CFAP96, CFI, CHRM3, CKAP4, COBLL1, COCH, COL4A6, COL5A1, COL6A1, COL6A2, COX5A, COXFA4L3, CPNE2, CRACDL, CRIM1, CRIP2, CROT, CSGALNACT1, CTNNA3, CTSA, CTSC, CTSD, CXCL3, CXCL6, CXCL8, CXCR4, CXXC4, CYP2B6, CYP4V2, CYTIP, DAPP1, DDAH2, DDX49, DENND2D, DGKZ, DHX58, DIPK1B, DKK3, DPF3, DSC2, DSC3, DZIP1, E2F5, EFEMP2, EFNB2, EGFL7, EHD2, ELOVL7, EML1, ENO2, ENTPD3, EPDR1, EPM2A, EPOR, ERICH5, ESPN, ESRRA, EXOSC4, FABP2, FABP3, FABP5, FAS, FBLN2, FBP1, FER1L6, FGFBP1, FKBP10, FLCN, FLRT2, FNBP1, FOXC1, FOXO1, FRMD4B, FRMD6, FUT2, FUT3, FUT4, FZD7, GABRB2, GAS6, GBA1, GCDH, GDNF, GIPC2, GLIS3, GNPDA1, GPD1L, GPR176, GPS1, GSDMB, GTF2A2, GUCY1A2, GULP1, GYPC, H2AC13, H2AC25, HAS2, HEATR5A, HERC6, HFM1, HHEX, HIC2, HOMER2, HPGD, HPN, HSD17B2, ID4, IFRD1, IGF2BP2, IHH, INO80E, INPP5F, IRS1, IRS2, ISYNA1, ITPR1, JMJD7, KCNF1, KCNN4, KIF13A, KIFC3, KIRREL3, KLF12, KLF4, KRT6B, L1CAM, LACTB2, LAMA1, LAMA3, LAMP1, LDB2, LEMD1, LGALS1, LGALS4, LGALS9C, LGR5, LIPA, LRP2BP, LRP4, LSAMP, LY75-CD302, LYSMD2, MAGED4, MALL, MAML3, MAOB, MAP1LC3A, MAPK15, MARCKS, MDK, MFAP2, MFSD1, MGAT5, MID1, MIER3, MLF1, MLLT3, MMP10, MMP19, MPC1, MPP1, MRPS12, MTG2, MTSS2, MUC13, MUC4, MXRA7, MYB, MYRFL, N4BP2, NAV2, NCR3LG1, NDRG1, NECTIN3, NES, NFATC1, NFIA, NME4, NME7, NMUR2, NPC1L1, NR3C2, NR4A2, NRCAM, NSF, NTRK2, NUAK1, NUDT22, NXN, NYNRIN, OAS3, ONECUT3, OSR2, OTUB2, OTUD1, OXCT1, P3H3, PACSIN3, PALM, PALM2AKAP2, PCDH19, PCLO, PGAP2, PHACTR3, PIGZ, PIK3AP1, PIP5K1B, PLA2G2A, PLA2G4F, PLCB3, PLCL2, PLEKHF2, PLEKHG5, PLEKHH2, PLOD2, PLXND1, PMEPA1, PMM1, PNPO, POU2F1, PPIC, PPP1R14A, PRDM1, PRDM16, PRDM2, PRKCB, PRKD1, PRLR, PRR3, PRR5L, PRRT2, PRSS12, PSMB10, PTPRG, PTPRU, RAB27A, RAB30, RAB6B, RABEP2, RAP1GAP, RASA4, RASAL1, RASGRF2, RASL11B, RB1CC1, RBM45, RBP4, REG4, RERG, RGL1, RGS10, RIMS2, RIPK3, RLBP1, RNASE4, RND1, RND3, RNF144A, RNF152, RNF223, RPS6KL1, RUBCNL, SALL2, SBK1, SCIN, SCNN1A, SCPEP1, SDC2, SELENBP1, SEMA5A, SERPINB9, SERPINE1, SERPINH1, SETBP1, SFN, SFXN4, SHH, SHISA2, SHKBP1, SI, SIM2, SIPA1L2, SLC12A2, SLC20A1, SLC25A39, SLC26A9, SLC28A3, SLC29A4, SLC2A1, SLC2A10, SLC6A20, SLC8B1, SLC9A2, SLFN5, SMAD7, SMO, SNX25, SORL1, SOX2, SPARC, SPNS2, SPOCD1, SPRY2, SPRYD3, SPSB1, SRD5A3, SRM, SRPRB, ST3GAL4, ST6GALNAC3, STARD13, STC1, STEAP2, STK17B, STMN3, STON2, STXBP1, SYCP2L, SYNE1, SYNJ1, SYNPR, SYT7, TAP1, TCF4, TCN1, TCP10L, TENM3, TENT5A, TES, TET1, TEX261, TFPI, TGFBR3, TIAM2, TINAG, TMEM139, TMEM37, TMEM51, TMEM63C, TMSB4X, TMTC4, TNFRSF25, TNS4, TP53I3, TPM2, TPP1, TPST1, TRAK2, TRANK1, TRIM14, TRPM5, TTYH1, TUBD1, UBA7, UBD, UBE2E2, UBXN10, UGT1A1, UTP14A, VAT1, VEGFB, VIM, VNN1, VSIG1, WDR81, WNK4, WSB1, YPEL1, ZBTB10, ZBTB18, ZDHHC11B, ZFTA, ZMAT1, ZMYND8, ZNF165, ZNF253, ZNF423, ZNF525, ZNF713, ZNF91, ZNRF3

Column: mmc2.xlsx-Overlap_of_DE_genes-unique_mHdE_vs_mtHdE
Genes (605): ABCC4, ABCF1, ABLIM2, ADCY6, AFG3L2, AGAP4, AK1, AKAP8, ALDH1A2, ALG1, ALG13, ALG14, AMN1, ANKRD36C, ANKRD45, AOAH, AP1B1, AP1M2, AP2B1, AP2M1, APP, ARF3, ARHGAP11A, ARHGAP24, ARHGEF2, ARHGEF38, ARL6IP4, ARL6IP6, ASNSD1, ASPH, ASS1, ATG3, ATP1B1, ATP2C2, ATP5F1B, ATP5F1C, ATP5IF1, ATP5MC1, ATP5MC3, ATP5MF, ATP5MG, ATP5MJ, ATP6V1E1, ATP6V1F, AURKAIP1, B2M, BAAT, BACE2, BANK1, BARX2, BBS7, BCL2L12, BCL7B, BET1L, BHLHE41, BID, BIN1, BLNK, BNIP1, BOP1, BRIP1, BRMS1, C1QBP, C1orf54, C6orf132, C6orf141, C9orf78, CA9, CABIN1, CACNA2D1, CADM2, CALM2, CASD1, CBR1, CCDC124, CCDC170, CCDC6, CCDC69, CCL25, CCNJ, CCSER1, CCT8, CD2BP2, CDC25B, CDC42EP1, CDC42EP5, CENPB, CENPE, CEP41, CFAP44, CFB, CHN2, CHURC1, CINP, CISD1, CIZ1, CKMT1A, CLCN7, CLDN18, CLIP4, CLTA, CLTB, CMPK1, CNNM3, COL28A1, COMMD1, COMMD3-BMI1, COPE, COQ3, CORO1B, COTL1, COX4I1, COX5B, COX6B1, COX7B, CPE, CPVL, CREB3L1, CREBBP, CREBZF, CRTAP, CRYGS, CSK, CSRNP1, CSRNP2, CTSE, CYB5R2, CYBA, CYP1A1, CYSLTR1, CYSTM1, DCXR, DDIT3, DDRGK1, DDX27, DDX41, DEPDC7, DHX37, DHX38, DLG3, DMTF1, DMXL2, DNAJC1, DNAJC22, DNM1, DOCK9, DPH5, DPP4, DRC2, DSTN, DTNA, DTX3L, DUS1L, DYRK4, EBNA1BP2, ECI1, EDF1, EFHD2, EFNA5, EI24, EIF1AX, EIF2S1, EIF3K, EIF5A, ELF3, EMD, EPHA7, EPN1, EPSTI1, ERCC1, EREG, ERICH1, EXOC3, FAM149B1, FAM217A, FAM76A, FANCA, FASN, FBXO21, FBXW4, FECH, FHIP1A, FIBP, FIS1, FKBP2, FKRP, FLRT3, FMO5, FN3K, FOXQ1, FPGS, FRG1, FRY, FSIP2, GALNT12, GALNT13, GBP1, GCLC, GFER, GOLGA5, GOLIM4, GPATCH11, GPRIN3, GPT2, GPX1, GSDMD, GSR, GSTM3, GTF2B, GTF3C6, GTPBP4, H2AC14, H2BC15, H4C16, HERC3, HERC4, HINT3, HIVEP3, HLA-DQB1, HMGA2, HMGN1, HMGN5, HNF1B, HNRNPA2B1, HNRNPDL, HOXB3, HOXB4, HOXB5, HOXB7, HOXB8, HOXB9, HSD17B4, HSPA5, HSPE1, HYCC1, HYOU1, HYPK, IDH1, IFIT5, IFITM2, IFITM3, IL15RA, IL32, INPP5A, IQGAP2, IRAK1, ISY1, KCNK1, KDM1B, KIAA1143, KIF1C, KIZ, KLK10, KLK7, KNTC1, KRT8, KRT80, LAMB1, LANCL2, LASP1, LDLRAP1, LETM1, LGMN, LRRC59, LRRFIP1, LSM12, LSM14A, LSM5, LUC7L, LURAP1L, LYPLAL1, LYRM1, MALRD1, MAP2K3, MAPKAPK3, MAST4, MBD3, MCUR1, MEAF6, MEIS2, MEST, MFAP3, MFHAS1, MGAT2, MLPH, MLX, MON2, MRGBP, MRPL1, MRPL12, MRPL20, MRPL4, MRPL40, MRPL9, MRPS11, MRPS18A, MRPS23, MRPS25, MRPS26, MSANTD2, MSRB1, MT-ATP6, MT-CO2, MT-CO3, MTDH, MTHFD1, MTIF2, MTM1, MX1, MYBBP1A, MYBL2, MYH9, MYO15B, MZT2B, NAA20, NAALAD2, NACA, NAPA, NAPEPLD, NARS1, NDUFA13, NDUFB10, NDUFB7, NDUFB9, NDUFS5, NDUFS7, NEDD4, NELL1, NFIX, NFKBIZ, NHERF1, NHSL1, NIBAN2, NKIRAS2, NLRP2, NME1-NME2, NME2, NOB1, NOC2L, NOMO3, NOP10, NOTCH3, NPM1, NSA2, NT5C3A, NUBP1, OCLN, ODF2L, OPRK1, OSGIN1, PABPC4, PAQR5, PARP10, PARP14, PCDH20, PCMTD1, PCNX4, PCSK5, PCYT2, PDAP1, PDCL3, PDGFRL, PDHB, PDHX, PES1, PET100, PFKFB2, PGAP6, PHB2, PHLPP1, PIGF, PILRB, PIR, PITX2, PKIA, PKP3, PLA2G3, PLAU, PLCG2, PLEKHB1, PLEKHG2, PLIN2, PLS3, PLXNA2, PMS1, PMVK, PNPLA2, POC1B-GALNT4, POLD2, PPARG, PPARGC1A, PPFIBP2, PPIG, PPP1R14B, PPP2R3B, PPP6R1, PRDX2, PRH1, PRKACB, PRKAG2, PRKAR2A, PRPS2, PRR4, PSMC3, PSMC5, PSME1, PTGES2, PTMA, PXDC1, QDPR, RAB11B, RAB11FIP4, RAB27B, RAB40B, RABGAP1L, RAPH1, RASSF3, RASSF8, RBM14, RBPMS, RCAN3, RCC1, RELA, RELL1, REPIN1, RETSAT, RFX5, RGN, RHOB, RHOBTB1, RIC8A, RNASE1, RNASEK, RNASET2, RNF125, RNF130, RNPS1, ROBO2, RPL11, RPL12, RPL23A, RPL27, RPL36, RPL36A-HNRNPH2, RPL36AL, RPL37A, RPL38, RPL7, RPN1, RPS10-NUDT3, RPS11, RPS18, RPS27A, RPS6KB2, RRBP1, RRP12, RSPH1, S100A16, SACK1G, SAP30, SBDS, SBF2, SDF2L1, SDF4, SEC14L2, SERBP1, SERF2, SERPINB1, SETD7, SFT2D1, SFTA2, SH3KBP1, SHB, SIN3B, SLC34A2, SLC38A4, SLC39A14, SLC9D1, SLFN11, SLK, SLPI, SMAGP, SNRPD2, SNRPG, SNX18, SNX4, SP110, SPAG7, SPTAN1, SPTBN2, SRA1, SRRM1, SRSF1, SRSF5, SSR1, SSRP1, ST6GALNAC4, STAP2, STRN4, STX10, STXBP4, SULT1A2, SUMO3, SYAP1, TACSTD2, TAGLN2, TAP2, TAS2R10, TAS2R30, TAS2R4, TAX1BP1, TBC1D30, TBCA, TBCK, TCEAL1, TCEAL9, TCERG1, TCF19, TCIRG1, TFIP11, TGFBI, THG1L, THOP1, TIMM13, TIMM44, TIPARP, TK2, TKT, TLE3, TMA16, TMA7, TMEM18, TMEM220, TMEM232, TMPRSS5, TMSB10, TMX4, TNFAIP3, TNFRSF11A, TNIP1, TOMM34, TPM3, TRAF3IP2, TRIB2, TRIM16, TRIM24, TRIM25, TRIM36, TRMT6, TSPAN6, TSR3, TTC7A, TTR, TUBB2B, TUBB6, TUBGCP5, TUFM, TXN2, TXNDC12, TXNIP, TXNRD1, U2AF1L4, UBN1, UBTF, UGGT1, UHRF2, UQCC2, UQCRB, UROS, USP19, USP37, USP44, VDAC1, VEPH1, VIL1, VPS37B, VPS72, WARS1, WBP11, WDR27, WHRN, XBP1, XRCC6, YBX1, YBX3, YIPF3, YJU2, ZBTB11, ZBTB46, ZBTB7B, ZFHX2, ZMYM1, ZNF141, ZNF320, ZNF334, ZNF43, ZNF44, ZNF493, ZNF598, ZNF606, ZNF678, ZNF84, ZPR1, ZSCAN30, ZWILCH
